Paper: PMC4558860 (part 1 of 2)
Source: Rummagene, which extracts columns of genes from supplementary tables. Genes are given as human symbols even where the study used another organism, and not in the table's order.

Column: supp_evv142_TableS9.xlsx-Chimp-Putative_parental_gene
Caption: Supplementary Data
Genes (2023): AGGF1 PTP4A1 MED15 RNF10 IFITM1 RBM4 SNX24 RWDD1 HSP90AA1 MRPL53 RPF2 CSTF2 ORC1 TPMT RBP7 USP7 TSN ATG3 DYNLT1 DAZAP2 CTNNA1 MRPL3 ELF2 NDUFA5 ARHGAP21 TMEM161B ATP5MG TUBA4A MAP1LC3B TTC7B PIP4P1 NECTIN2 SKP2 PPP1R26 ESCO1 GOLGA2 PSMD14 MTX3 SOD1 EIF4EBP1 U2SURP RPS6 CEP57L1 GOT2 HNRNPH1 LARP7 SPOPL SPIN1 HADH PATL2 ZNF675 SMC5 NEFH GABARAPL2 SREK1IP1 CDK2AP2 NDUFB3 SON WEE1 B3GNT2 MRPS18B FNDC3A MTHFD1 DNAJC1 WDR5 PLA2G10 CHM TOMM7 ATXN3 POLE2 SGCE FABP12 PLK1 WEE2 PRPS1 ACTG2 SSBP2 RRN3 TFB2M RPA3 ACTA2 CHMP5 PCGF1 GPATCH11 TMEM126B RP9 SMC4 EIF4G2 SSBP1 TATDN1 PDLIM7 TMEM14C PARL IMMP1L SKA1 CDYL DIAPH2 TULP3 DCAF13 SQSTM1 XPOT KRTAP2-4 MRPL51 RIPPLY3 PRELID2 AHNAK PFDN4 PTP4A2 CDC42 YWHAZ CCNG1 NKAIN1 UBN1 MRPS15 SALL4 NAE1 DCAF4 MDH1 POR SUGP1 CEP57 APOOL XTBD1 CEP83 HINT2 PCMTD1 ERLEC1 MRPS16 UBE2F POLR2E RAB31 UBTF ZNF45 CNIH4 ATF7IP2 ATAD1 SS18L1 GTF2H1 ZNF35 PIGY PGD ERI1 FIBP NUS1 DCAF8 OSBPL9 PHB2 HINT1 RLF EML6 LRRC28 ANKRD33B CPSF4L NLGN2 MLLT6 PIN1 TOMM22 ABCF2 MRTO4 SURF6 ATP6V1E1 RPS4Y1 WDR59 ZNF705A MCCD1 EBAG9 HSPB1 ANAPC13 ZAR1 SUB1 RAB9A BLZF1 NUP50 DCAF12L2 EXOG IL18 XIAP GOLGA4 ACTB OVGP1 RPS29 ENTPD5 MTHFD2 PATL1 HMGCS1 RBM7 LAMTOR5 TWF1 PSMA7 PGAM5 SMARCE1 GOLM2 MFSD1 SECISBP2 PHB1 MYL6 PPP1R2 SLC25A13 CTBP2 SERF1B LGMN CAP1 MPHOSPH8 PDCL3 GCAT MED27 ZFYVE9 DDX43 NAA20 STT3A RAB13 TUBA1A MTMR9 FYTTD1 GNPDA2 DPF2 RBM17 ATP5PF MAD2L1 DDX39A DDX39B VDAC3 THEM4 TNRC18 BRWD1 PSMD4 CLDN6 ASNS AURKA HMGB2 DNAJC5 CCSER2 SNRNP40 POLR3G DBF4 ATP5MC1 CRYGB NFU1 VIM FRG1 RBPMS2 LSM1 SLC6A6 SLC25A3 DSN1 PTPN2 MED28 ORC3 STIP1 RBMY1F DICER1 BRIX1 ZCCHC7 CLDN7 STAU1 IPMK SBF1 RPS10 FOXR1 TOX4 PDCD5 PSMA1 C1QTNF9 RHEB PDCD10 GTF3C6 SYT1 HAUS4 DPPA2 RAF1 ENO3 AFG3L2 RIMKLB RPL10 ZNF534 SCYL2 MEF2A RBBP8 RPS12 LYPLA2 COXFA4 ST13 NTAN1 ZNF598 ABCB4 HNRNPU LIMK2 ACOT4 CHPT1 OAZ1 AGAP1 SPRYD4 RALA ACTR1A GCSH GULP1 ATP6V1B2 ORMDL2 RAB2A CDC20 GEMIN8 RBX1 CAMSAP1 CDK8 SHC1 RAB5A SRP72 VTCN1 GAPDH SPCS2 TPM3 SUMO3 CRYGD AARSD1 SAP30 CCNB2 DRG1 CENPN MDM4 HADHB IGF2BP2 KRTAP5-8 IPPK TRNT1 DPH3 PPP2R2D HAVCR1 ZBTB10 MPHOSPH6 NIP7 TARDBP HSPA8 PIGA AKIRIN1 TJP3 SSBP4 GABARAP ABI1 RNF19B ATP5F1B SYT14 ENY2 UBE2W TRMT1 PTBP1 AHCY PTCD2 BIRC2 SEC63 SYNGR2 SNAI1 IDH1 STX18 TOMM20 CHORDC1 EIF1 RAB11A SUN3 PDK3 AIMP1 PSMA6 TIMM9 DNAJB6 SRSF10 RNASET2 TJAP1 SERPINE2 IFITM3 FCRL4 ATMIN TBXT TFG TEC FUNDC2 CABYR NUP155 LRRC40 CKAP2L VAPA CCNJ FCF1 USP43 NSRP1 SNX7 RNF13 HMGN1 CCDC112 NANOG GAMT TPST2 ZNF808 UTP14A FAM20B ADSS2 TUFM MTHFD1L MOB1A RANBP1 PARG FCRL6 EGLN1 LSM14A HNRNPAB CCND3 ARPC1A UBXN2A SPTLC1 CDK4 RCN1 MTCH2 GUSB NSD3 BAG4 MAP2K2 CCDC144A RPS24 BNIP3 DLST UAP1 SLC20A1 CUL4A ARF4 LRRC34 ORMDL1 RAB28 CFL2 MRPS23 BTG3 EIF5A2 DCUN1D3 PLCB2 H1-8 KMT5A VENTX SLC2A3 ING2 MKRN1 CDK7 PAPOLA EEF1D NUDT4 PRP4K FKBP1A ZNF622 TIMM8A RBM39 HSPA9 EIF4A2 ATIC AIDA CYP46A1 AP3M2 VPS26A SLC5A3 RTN3 ZRANB2 ARPC1B BOLA3 THAP12 FOXP1 MYL12B PTS CASP3 IQCF1 STRAP SNRPD2 TMED10 CNOT6L ATP6V0C THUMPD1 NFE2L3 TIPIN SRSF3 TERF1 MRPL10 RHOA RACK1 ARL6IP6 ZNF813 KLF7 NMD3 CCDC12 TBC1D12 ARHGAP20 DRC2 VAMP5 MRPL32 NDUFAF4 CLIC1 SELENOT ZRSR2 PSMA2 MAPK1IP1L BOLA2B LETM1 POLD2 ZNF836 THAP5 SRPK2 GNPNAT1 SF3A3 ACCSL NDEL1 HNRNPL SEMA3E AP4S1 NAMPT KLF8 SEC24A HSPA5 DEPDC1 ZNF727 MSN ZFAND6 BCL2L12 UNC13B GSTM1 PPP2R2A G2E3 YY1 WDR12 ARHGAP42 ATP1B1 NDUFS6 STK16 ZPR1 RNPC3 NUP43 PRICKLE1 MRPL22 TMF1 NLK HIBCH SAA4 ARL4A ENO1 HAUS6 IMPA1 GLDC SNRPD1 SSNA1 FXR1 RCL1 TMX2 PAICS SUPT16H ZNF248 WDR45 PHKB MSL3 SRD5A3 MRRF GMFB RRAS2 SET TMEM68 RPL37 NAA40 ZNF823 NSMCE4A FBXW4 UBFD1 PRG3 ECHDC2 RPL13A ATP5MC3 METAP1 CEP164 BRD9 GDI2 DBT GYG1 DOK1 USP21 KIF3A EXOSC3 PTCD3 RPL22L1 POGLUT2 EWSR1 UBA52 PSMD10 EXOC5 PRKAR1A PSMC6 PA2G4 TTC3 PAGE4 RPL14 RPL24 RFC2 ZCCHC10 SPATA16 HMGN3 ADIPOR1 RHOQ RSU1 LSM5 PRDX6 ARL1 RAD52 KLHL5 PSPH AURKB MEMO1 RPL3 ACBD7 PPIA APOO RSL24D1 UQCRFS1 SERBP1 CARS1 ZDHHC3 SRP14 CLK2 CS CHMP4A AZI2 PPM1A TRIP4 GOLGA5 ARMC8 BEX3 SLC30A5 MTMR14 TBL1XR1 SRPK1 AGK NPL LNX1 PPIG MPRIP RPL8 DPM3 CTDSP2 SDHD MSRB1 DSE RAP1A ABCB10 NOB1 HMGB1 CNEP1R1 NUCLEOLIN PTMS RPS5 SELENOW FLYWCH1 PAFAH1B1 CCDC59 ZBTB35 PTGR1 TARS2 DPY19L4 BTBD7 ILF2 ZNF19 DNAJC2 COMMD6 NAXE EMC3 TAF4B PRPF3 HTR7 TOP1 RRAGB E2F4 ZNF607 PSG9 NRBF2 NR2F6 PFDN5 DHX9 SAFB RSRC1 RNF138 DNAJC12 CCT7 STK24 UTP6 CUL2 RNF14 M6PR GOLGA7 CKS2 GLYR1 CENATAC TSEN2 EEF1B2 PFDN1 POLR3D MRPL42 FARSB TUBB3 TLK1 PDSS1 DDX10 SLC71A2 AP2B1 ZBTB12 MRPS33 MLX ZNF718 TMCC1 PDE8B SRXN1 FDX1 COX10 DNAJC14 TFAM RBPJ VLDLR BMI1 TRAPPC2L PCGF6 AKR1A1 PLIN2 CTDSPL2 RRM2B FAU SELENOK YRDC AMMECR1L YPEL5 CHAF1B GPAT4 MRPL30 FOXD4L1 GPN3 SPOP CDCA7L ZXDC GNAI2 CDK11B RBMS3 ELOB ATP6V1G1 WIPI2 CRX TRAPPC2 KPNA7 NT5DC1 PPIL4 BMPR1A IGF2BP3 USP15 PITPNC1 ABCA10 WASF2 LAGE3 TCEAL9 RPS15A DNAJC24 EIF4B MYL12A TRMT11 RCC1 GABARAPL1 CCNT2 RARS1 NDUFAB1 STK17A SUOX TFAP2C NDFIP1 ZFAND5 DDX18 ACTL6A MRPS24 SLC25A20 VDAC1 CDC27 TERF2IP QRSL1 EI24 BTG1 AP1S3 PPAT HSD17B4 UBL5 HTR3D NSA2 ZNF879 GTF2A2 RPL34 RPL27 PRUNE1 RIOK3 LYPLA1 MIA2 APOBEC3B PIGU YBX3 JCHAIN OLA1 KDM4B TMX1 LIMS2 VDAC2 ITFG2 CIRSR TSPAN12 SMARCA5 CCNH PPP2R5E RAD51AP1 ARHGAP26 GLRX EMG1 IMMT RCBTB2 COQ10B TCL1B TEAD1 DDX6 PNPT1 LDHB ZNF101 ATP6AP2 PRDX3 RPL28 LSP1 RIOK2 NDUFB9 ZNF587 ABCE1 SSBP3 DYNLT3 SRSF9 EEF1G SMUG1 PEBP1 DDX50 ADAD1 ARHGAP17 UBXN2B UBTD2 ZNF652 RAB11FIP1 LRRC59 SLC6A14 SNRPN CKAP2 TRMT2B TIMM17B DCK ANP32B AMD1 RPS9 PSMD7 PSMD2 LRRC8B CCT5 TRIM38 RUFY3 RPS16 RWDD4 UFM1 PSMB7 TRPC6 FHL1 PLS1 LYRM2 TRAF4 ATP5PB NARS1 MTA3 CRYGA GPD2 WBP11 CDC73 TRIM60 SNRPB AMT PARP2 GJA1 TTK ATXN7L3 TAF13 CDON UBA2 TRIP11 MND1 TYRO3 TRPM6 ANKRD11 CCDC121 UBE3A DCAF6 LAMTOR3 TET1 IFIT3 CRIPT YKT6 DUXA PCNP GPX1 IMPDH1 YWHAQ SRM SDC4 FBXW11 SKP1 PPP6R3 CDK5 JPT1 SERPING1 PRMT5 SHMT1 FKBP1B MTDH RDX SOX5 CEP95 ACSL3 CTDNEP1 PAFAH1B2 NANP PDCL2 PSMC2 CENPC DAD1 TPM2 PGGT1B PTPN4 FBL POLR2K MRPL15 RPL10A CCND2 CLEC1A PRIM1 NGRN U2AF1 MRPL37 ERH AK4 SYNJ2BP DPRX PES1 DLGAP5 ANKRD39 ENOPH1 MYT1L CFL1 TNPO3 GK MAP7 MAP2K1 MTAP PPP4R2 POLE4 EPB41L5 NFYC NCOA6 EBPL MRPS7 TCOF1 TAGLN2 MCFD2 SRI NDUFB10 PPP2R5C TRIP13 ZNF770 SDR42E1 RWDD2B UBQLN4 SMS ZFP91 SNX18 MEST PRDX1 PDCD2L NUDT5 EIF2AK1 HSBP1 SLC39A14 NAP1L4 GTF2F2 PDK1 EDDM3B CAMK1D DNAJA1 LAMP1 RFESD TUBA8 LPCAT2 MAX FAHD2A PHF10 FOSL1 CCDC107 DND1 CMTM6 THAP3 ZNF620 SUV39H2 ZDHHC20 HNRNPH3 HSP90B1 SNRPA1 NFKB2 ACTA1 NLRP2 LDHA KRT17 GSPT1 ZNF444 USP5 CCT8 SDCBP2 SSU72 TMEM128 VMA21 PPP4R3B AK3 RBMS1 TDRD1 NLRP9 SLC35H1 ANKRD18A NICN1 C1QBP SPR PGAM1 ATP8A2 SDHC ZC3H15 ZNF730 RPS4Y2 RBM15 CHCHD10 PSMD12 VPS26B PLAC8 IER3IP1 NCOA4 RHBDF1 BEND3 SEC14L1 FLT1 BRCC3 KYNU HK2 PMM2 MRPL9 GXYLT1 WASF1 ERI3 KCTD9 GOSR2 CHCHD1 FKBP4 GM2A ZNF614 RPP40 ZCCHC17 HBS1L MFN1 NUCKS1 BDH2 MTERF1 ATP5F1A SYPL1 MAGOH MAGEA2 HPS1 KCTD1 ZSWIM5 ELL2 NEIL2 PDZD11 ETS2 GABPA CCDC86 RNF181 TXN SCO1 FBLIM1 RPS23 ZNF141 MAF1 DNAJB1 VTA1 IMPACT NIFK CAPZA1 MAPK6 UBE2M GBA2 SDHB RLIM CDC42EP3 PRKACA PSIP1 RAB18 RPL11 KLF17 TLK2 ZFR HMGB3 PRDX2 CR1L NONO GPBP1 TAF1D PUM3 FOXN3 SMC3 STRN ZNF384 PKP4 GLUD1 RPS19 NFYB TMTC4 RALBP1 KIF2C ZEB2 KRAS SEC11A TMEM220 IBTK IDI1 BEND7 APH1B LILRA2 NDUFAF1 VPS26C MRPS18A HMGA1 SLC44A3 WASHC3 SYNCRIP PSMA3 DTWD1 ZNF493 HORMAD1 NENF LRRC37B TXNDC17 CDK2AP1 CBLL1 FERMT3 DYNLL1 MAPRE1 NXN EMP2 DDX56 HSD17B7 PHAX ANKRD26 AGPAT5 XKR8 PANK3 ARL8B FAM8A1 LARP1B HPCAL4 GPBP1L1 UBE2D4 TAF5L FEN1 GNL2 PLAGL2 NOCT COBL EZH2 MORF4L1 AKR1B1 PIK3CD CLIC4 ENSA TMEFF1 NIPAL1 YTHDF2 KRT84 MRPS11 CD83 UFC1 FTO RSRC2 KARS1 FAF2 DONSON MYNN BAG1 FCGR3B PTTG1 NECAP1 GRK6 KPNA4 GAGE8 ISG20L2 PLEKHA8 EIF2S2 ACTR3 PPP1R1A BRAF PRAMEF9 RAP1B TRMT10B CALM3 ZDHHC7 CSRP2 ARL2BP MYL6B TRRAP SNAP23 G3BP1 ACP1 SCP2 CLNS1A GRPEL1 ROBO2 HNRNPA1 ZNF670 NCR1 FGFR1OP2 DFFB HSD17B12 OOEP CALM1 BCAS2 ARPP19 PEF1 CCNB3 SUGT1 GPR161 NCKAP1 RNPS1 CRYZ NPM2 CARMIL2 PPFIA1 MRPL21 RNASEH1 RPA2 NOP10 METTL15 TBCA ITM2B RNF175 MAT2A WDR4 CALM2 NACA GPHRB MYL9 IGLON5 FAR1 CCT4 DNAJC17 EIF5 PLLP RPAP2 OGFOD1 PEX12 LAP3 CIAPIN1 SEC61A1 DYNLRB1 B3GALNT2 GRPEL2 FLNB CSDE1 STX8 TSR1 PSMC3 DHFR TMEM192 ISCU KDM3A PRKCI ZDHHC1 EPCAM THRAP3 ITGAE DCTN6 ZNF75D DPY19L3 CBX3 MRPL50 ST3GAL1 RPE WDR62 WDR45B PPA1 VEZT LSM3 ICE2 TIMM8B ARL5A PPP1CC PHF7 RPL37A ZNF160 CRLF3 ATP5PO GPS2 CROCC EPN1 ODC1 NOP58 LPGAT1 ACOT7 SCGB1D1 TUBA1B API5 SLC35A1 SMN1 IPO5 UQCRC2 RPL26 LRRC8A SNW1 ISCA2 ZNF107 IFT20 CTSB ATP6V0E1 EIF4A1 EIF5A HNRNPK ENTR1 TIMM17A MTCH1 TAF9B TCEA1 MRE11 THUMPD3 TAF9 PPIL1 VEZF1 INPP5F FASTKD1 RAD1 RPS27A AGO3 NDUFA9 RNF185 UBE2L3 NUTF2 ATXN2L DSTN MANBAL SPATA20 WDR82 CNOT7 SLC31A1 OAT FGFR3 CYP51A1 RAD23B EIF1AY XBP1 ZNF845 PCBD2 DBI TMA7 RPL7A KLF3 CCNG2 ETF1 ANP32E ALDH7A1 SLC9A7 SAP18 COMMD5 KLHL12 TDG ZBTB33 SHQ1 RPL36A NDUFAF2 SP3 STAU2 STMN1 COP1 UQCRQ ISYNA1 RNF152 DDA1 UBE2V2 USP8 MRPL11 ZNF91 STN1 CKB KANK1 RPLP2 RAC2 ZNF844 IGFBPL1 ZNHIT1 MESD RPIA SLC16A1 SH3GL1 FXYD2 NDUFB1 LLPH RBM22 GMPS TNPO1 SLC35E1 RPL35 CDCA3 DPPA4 PTPRA BZW1 RBM4B PACRGL AK2 MRPL19 SLC16A14 STRADB CRADD SOCS2 DERL2 ABCG2 UNG HNRNPDL TARBP2 SIRPB1 KAT7 H3-3B YES1 ELOA EIF3K SSR3 RNASEH2C GSTO1 FUCA1 BUB3 RAB5C CNN3 PHOSPHO1 CSNK1G2 PHLPP2 GAR1 UBE2H PEX5 RBBP9 UTP18 RPS15 SUPT20H DYNC1LI1 IFIT1 RUNDC1 ESD PDCD2 ACTR2 CSNK2A2 JRK ATP5MF FUT3 MRPS5 XCL2 NDUFB4 KPNB1 PSAT1 LRRC37A3 KRT18 UBE2D2 RSL1D1 USP13 SRRM1 OXR1 RNF2 SF3B4 XRCC6 TRAF6 PLEKHA1 TOB2 NOP53 BDP1 KRTAP4-4 FBRSL1 CLTA CUL1 NUDT21 RARRES2 HJV PRCP RAD17 LRRFIP1 WTAP ATP12A ATP5F1C MTX2 PCNA YTHDF1 DDX55 RFK TCP1 TUBG1 RAB1B ICA1 RPL18 MRPL40 SPIC CCT3 SLC35A4 BCLAF1 ASS1 MIX23 RPL30 DNAJB14 SAT1 MRPS18C EXOSC8 MRPL39 CHCHD3 SUMO2 TMEM80 MTIF3 TSEN15 CACYBP TPRX1 GPAA1 KLRC1 TMED2 UQCRH ARG2 USP10 RAB3IL1 CRTC1 FBXW2 SLC4A1AP COX5A UBE2Q2 LYRM4 MTRF1L GSTP1 TMEM98 RBM3 WDR89 ATP5MC2 UQCRB ME2 ZCCHC9 EFEMP1 CMPK1 TSPAN17 ZP3 MANEAL PRRC2A PDHA1 GLRX3 RFC3 MCTS1 DOCK1 SUCLG2 SDR9C7 SPTLC2 SLC2A13 ALKBH8 RPL15 CLASP2 LHB MATR3 ERP29 BICD2 SLC60A2 LARP1 NDUFB5 RYK HEMK2 TUBB ABRAXAS1 HDLBP EGLN3 CCDC90B WWP1 CDCA8 RBM43 SRSF11 PAAF1 PCBP2 TGIF2 TAF1 SLC30A6 MRPS21 CENPU AIFM1 UHRF2 CD53 NIT2 DAP3 USP12 TSC22D3 STMN2 NAB1 SLC41A2 TKTL1 ADH5 SIRT5 DNMT3A LIN28A TSLIG1 DDX23 BORCS8 TTC4 RBMX SDCBP DTWD2 CENPO SAMM50 MED21 REG1A PKM KRTAP10-4 ERP44 RPL19 GALNT1 NDUFB8 COPS3 RPL23 SNRPG ZNF519 TCERG1 ERO1A BTBD10 PTPN11 RCC2 SMU1 LSM2 EPN2 RPS13 AKTIP SLC35E3 IQCB1 TBCCD1 RPL4 PEPD MDM2 LRRFIP2 CHSY3 OCIAD2 PTMA CUX2 WDR72 MSMO1 ATP6V1F TSGA10 OXCT1 DNAJC19 SAE1 RNF5 ADGRA3 SNX2 MAPDA VAC14 NAP1L1 DNAJC8 GTF3A FUNDC1 PSMC1 TMEM203 PECAM1 RAB1A BTF3 TALDO1 HNRNPR NUDC YWHAE ARMC1 HSF2 RPS20 RPL7 C1GALT1 EDDM3A ZNF561 ZYG11A ITSN1 COIL RPL26L1 MPV17L2 TECR GCOM1 RBBP4 BOD1 ALYREF ZNF100 ANKRD30B CAP2 SNRPB2 FBXO38 ZDHHC6 HIGD2A RPS3A GEMIN7 OPHN1 ZNF135 FABP7 SUMO1 NDUFB2 DNAJA2 SLC5A4 NPBWR1 GSTM3 EEF1E1 ZBED5 FXN DEXI UPF3A MTMR12 PARK7 RUVBL2 MAN1A2 UBA5 PRELID3B TPD52L2 COL22A1 PDE7A HADHA ZCRB1 HNRNPC FHIT SAMD12 RCOR2 CDK5RAP3 TGFBR1 TRAM1 PIP5K1A MFF LRRC2 SLC25A39 HAX1 IPO7 NUP35 NOLC1 TLCD4 BIN2 KHSRP POU5F1 XPO6 CA14 FBXW12 S100A11 ROCK1 ACAA2 SEPHS1 TUBE1 CAPZA2 TMEM126A NEK4 DUT TBPL1 TTC14 PPIP5K2 CXADR APIP PRPF38A FH CHCHD4 UBE2V1 AHCTF1 RPL38 OTUD4 SDAD1 NXF3 CCNB1IP1 ITGA3 AKR1D1 AUH GPCPD1 TRA2A NHP2 PGAP2 DNAJC7 RAP1GDS1 NCAPD2 FDX2 HAUS1 HSPD1 TEX101 ZNF737 UBB PRKCH KRT8 WASF3 TGIF1 LARP4 TMPO FKBP8 ALG3 BANF1 SUPT4H1 HNRNPM PSME2 CCDC25 KRT19 PDIA3 SLC25A14 RTN4IP1 JKAMP MOCS1 AMPH FKBP3 ANKRD36 TNIP2 POLR2C LILRA4 NUFIP1 MSX2 ZNF208 PABPC1 DFFA PNP SNRNP200 FRMD8 RMND1 SALL1 SSB ANXA2 B3GALNT1 RPS4X FBXO3 IK DKKL1 RBM38 NASP RPL7L1 PPIH NDUFV2 CRIPTO PLEKHB2 STAMBPL1 DHX29 RAB40B CAB39 SNX25 EIF4E2 CMC1 TATDN2 TADA1 DNAJC15 OSTF1 GLUL POLR1F SERPINH1 DCUN1D1 TEX264 MOB4 NT5C ZC3H14 RPL13 SCMH1 SVIP PIGF GCDH MED6 DDX3Y METAP2 UBE2D3 PRR3 ALDOA DDT CYTH1 NT5C3A PAXBP1 COPS8 GFOD2 ZNF341 SPDYE5 NSFL1C SRSF6 IL6R DAPK2 NDUFS5 RPL9 YAP1 HNRNPH2 CCT6A POLH ANKRD49 NOL8 MRS2 HNF4G PABPN1 DDX25 RIDA TUBA3E EIF4H FER B3GAT3 ATF4 DPPA3 CTNNBL1 DDX5 SCOC PRDX5 HAS2 MKNK1 MCUR1 ATG4A HOMER2 AP3S1 RAN POLR3K PPP1R8 ARIH2 CBX1 CDCA7 SLC25A1 NDUFB11 NUDT9 RPLP0 MPPE1 RNFT1 SHISA5 ARGFX FBXO36 PAIP1 TM2D3 STUB1 TPI1 DNAJB12 INTS6 TXNDC9 CBX5 RTEL1 PSMC5 VPS37A METTL8 TMEM69 RPL6 KGD4 PABPC4 MYCL NEFL GOLGA8A TCP10L STBD1 NOL11 MED10 COPS2 COQ6 ZNF780B SF3A2 TMEM151B ATF1 PPP1R10 ATP5PD SSX2IP EIF3M ZNF14 PNPLA8 SNRPE ZC3H11A MT2A CHTF8 IFT57 ROMO1 TOR1B PHF5A GALNT11 PRR11 NAPG MTFR2 BRD7 SNX5 GINS2 FSCN1 GET3 UBE2N LDHAL6A PLK4 CSNK1A1 GLRX5 CIC PPP2CB EIF2A RPL5 AKR1B15 PI4K2A SEC13 TMEM141 NAA38 PINX1 FTH1 KLF5 ABT1 HNRNPD PDLIM1 EIF3F GGCT BAK1 SCAMP1 NCAPG FNTA ETNK1 NDUFA12 SDF2 IARS2 CLK3 SUCLA2 RCOR1 CDC14B MMADHC ATP1B3 GNPAT DCTN5 KLHL13 STAR FDPS MPZL1 COPS5 MRPS10 WBP1 FABP5 SRSF2 YBX2 TYMS AFF4 TMEM183A CHCHD2 RACGAP1 ADI1

Column: supp_evv142_TableS9.xlsx-Gorilla-Putative_parental_gene
Caption: Supplementary Data
Genes (2084): NLRP2 SUCLA2 USP22 COPS2 MT1E PSMB7 PPIH PTBP1 ISCU TUBB DPH3 RAB28 USP8 NEK4 NSFL1C PPP1R11 AKR7A2 TBXT CRB3 RBM43 VAMP5 CLK2 GNL3 MRPL20 MTRF1L NIP7 ZCCHC17 ACTL6A CYTH1 HTATSF1 UHRF2 GRPEL1 FRAT1 FCF1 ARF1 GAR1 PFDN4 UQCRFS1 NETO2 PRR13 NXF3 RDX DOCK11 PES1 CTSB PSMA1 ENSA TIMCC TPST2 SPCS2 DDX23 SLC5A4 PPIL1 GM2A PRSS1 FLNB HK2 MEAF6 NAA60 EIF3K TMEM98 CCNB1IP1 CD83 ACCSL MATCAP1 ARF4 CENPU RPA3 TMEM97 CHMP2B LRRC34 RNFT1 NOP56 KIF1C POMP MTHFD2L IARS2 MAN1A2 BNIP3 RPL14 DAZAP2 GPD2 PGD ATP6AP2 ATP6V1E1 ANKRD33B PPFIA1 C9orf85 NFU1 CAP2 MRPS15 TUBA4A IQCF1 ALYREF PRCP HIBCH FAM20B TXNL4A DESI2 CDC20 MOB4 TMEM68 KMT5C UBQLN1 PPP1R1A WIPI2 HNRNPU PCDHGC5 ACSL3 AJM1 RPL24 TMC6 LSM6 TPI1 PUDP UBTF RFC3 SLX9 ZFP64 JPT1 PDLIM1 EIF2S3 SLC25A5 MAPK6 ITGA3 ATIC THRAP3 HSBP1 IFNA14 SUCLG2 ARL6IP6 ABCE1 COX5A SH3BGRL3 PDZD11 CLNS1A MZT1 UQCR11 PET100 ADH5 FUCA1 ISG20L2 ZNF614 FIBP COX20 USP12 RCOR1 SNX6 IPO7 ZMYND19 CAPZA2 CCDC86 NTAN1 COQ10B ARHGAP17 TBPL1 CTNNA1 SNX18 CMC2 EXOC5 ZNF324 DCUN1D1 SSX1 PAGE1 CYRIB USP7 GOSR2 CHMP5 NAB1 CPSF4L MFF SLC35H1 TOB2 GRPEL2 HNF4G SELENBP1 SNAI1 C14orf119 FBXW2 TPT1 LPGAT1 FXR1 EPN2 ZBTB10 RPLP2 SKP1 ENDOD1 CDYL NIPAL1 HSPE1 SLC2A3 MSL3 ZNF248 EWSR1 GAPDH MRPS18C NAP1L4 PPP4R3B MRPL9 ATPSCKMT BCAS2 TUBA3C RPL6 KDM4A CPSF6 SSNA1 RPL36AL RNF145 MRPS5 ZNF841 DKKL1 CFAP53 GOLGA7 FAF2 C9orf78 PTPN2 TLCD4 TRNT1 TIMM17A YKT6 VIM NEFH KRTAP5-3 YWHAB NDUFB4 NDUFS5 UBTD2 IDI1 ASH2L SNW1 CDC14B TOMM20 C1orf146 TRMT11 WEE1 KIAA1328 CMSS1 DNAJC9 PIK3CD TRIP11 LAMP1 USP21 CBX1 RAC2 COPZ1 UBE2D4 GTF2H1 KLHL13 ICA1 U2SURP ABCB10 ERP44 SPATA20 TOMM22 BOD1 CD53 WIZ SKA2 CHAF1B RAB31 WTAP PNPT1 CELA1 ATP12A IGLON5 OCIAD2 PAGE4 GDI2 CEP57 PRPS1 CYP51A1 H1-8 RYK TRAF6 IDH3G G2E3 NIPSNAP1 SNAP23 TMEM248 TXNDC17 PSMD8 PAFAH1B2 RPIA NDUFB5 NSD3 FABP5 CARMIL2 DCTN6 MYL6B RNF2 TBCCD1 VTCN1 MRPL36 TMEM120B TMX1 CPSF1 TIPIN NOLC1 VAPA ARHGAP26 SOCS5 MTDH DPP3 ZNF552 ATP5MC2 CNN3 EED SNRPD2 TRAPPC13 SH3GL1 ATG12 SYF2 MDM4 ARG2 ZNF732 BMP6 FBXW12 UBN1 RNF13 NMD3 RCC1 RPL31 PSMA6 ZNF879 IMPDH1 ZNF878 RRM2 ZNF562 TSN DICER1 ITGB1BP1 ACTN4 TMEM14B DENR AP2B1 PNKD STMN2 EIF5A PATL2 SRPK2 WASF3 TBC1D12 SHMT1 LRRC2 BTG3 CELF4 NAE1 SUDS3 TJP2 R3HDM2 TIMM8A BCLAF1 IMMT RPLP0 ZNF670 PEBP1 SKA1 PSMB5 YY1 METAP1 WDR12 RHBDD3 TUBB4B CSNK1A1 NFE2L3 SNRPB2 HDGF HSPB1 CCDC25 CARS1 RPS27L SRSF6 GPAA1 XRCC6 MRRF UBE2D2 LTV1 NARS1 UBA52 DRAXIN RPS25 NDUFB6 OXCT1 ERH STRN CCNB2 UBE2W ARL4A FOXO1 C1D TMEM220 GLUL RPL18 TMEM160 TOR3A KLF8 RPL28 EGLN1 KDM4D ANP32A KLF4 KRTAP21-1 PRPF3 CRIPT PSMD2 BRAF NUP35 PRELID3B TRA2A HMGN3 METTL15 G3BP1 ARL14EP TMEM69 ATXN3 SARNP MPHOSPH6 VTA1 ZNF655 PSAT1 PAICS UTP6 MYL9 PIGC KLF17 FDX2 RPA2 TRIM38 RBM39 NAXE SUPT4H1 CNN2 RPL35 PPIL4 CFL2 ACO2 CCDC137 PURB CCDC59 ZNF765 PIP5K1A DSE ATOSB SIGLEC16 FMN2 DSTN TRIP13 ELOC NGRN TXN2 GSTP1 ABRAXAS1 ACTG1 CRTC2 KLHL5 UBE2S FXN HYPK NDUFB10 SEC11A ITPK1 RAD1 PTP4A2 WDR77 NMNAT1 RWDD4 ESCO1 NUDT19 AGAP1 CLTA TOX4 SNRNP200 SUMO1 RPL29 TYRO3 SLC35E1 NME4 FBXO3 EIF4A3 TRAM1 ZNF135 PIP4P1 GPRASP3 NT5DC1 KIF2A SCO1 TEX101 TMA16 COA5 THUMPD3 KDM3A VPS26A GMPS SNU13 BDH2 MRPL35 ENTR1 CAB39 ZNF776 NXN FKBP1A NAP1L1 AKAP8 AARSD1 ERLEC1 CRADD HMGB1 HDAC1 AP3S1 CLC TNPO3 MCFD2 GGCT ST3GAL1 SBDS FEM1A HAUS1 MRS2 ATG3 PRDX5 WDR4 SDCBP RBX1 DCK ATXN1L MED21 FBXW11 SF3B4 USP5 MED28 MED6 RUSC1 UBE2E1 HNRNPH3 NCKAP1 CCT7 CDON HADH PPP1R10 STT3A NOP58 DUSP5 MRPL48 ZAR1 RNF14 SUPT20H POLRMT ZNF600 PRKCH SYNCRIP SPSB1 SLC25A33 PARP1 LAP3 MTIF3 PPP6R3 NME1 PDE8B MICOS10 ZNF264 SERBP1 DPY19L3 AKIRIN1 DCAF4 UBE2D3 EIF4A2 EIF1AX MIOX BLOC1S6 MAP7 GPX1 AKIRIN2 SLC25A6 FHL1 XIAP CD164 FABP12 C18orf21 TERF2IP TFDP1 THAP3 FKBP4 ATF7IP2 BOLA3 COX7C CYB5A SF3A2 MRM3 COMMD6 DNAJC19 TPMT RCOR2 RBM7 DAPK2 NSA2 ABI1 ZNF75D NECAP1 JCAD STK24 RNF138 MPHOSPH8 C15orf40 CTDNEP1 PIGY SLC25A15 EIF1 NUP43 EIF5A2 SRI PTEN NEDD8 UBE2L3 NCAPD2 RPRD1A CDCA8 ACTC1 HOMER2 YWHAZ NOPCHAP1 MAP2K2 SECISBP2 ITSN1 CACYBP ZNF559 CEP83 DCAF13 NANOGNB LRRFIP2 MARK2 TCF3 SEC61A1 HES2 PTP4A1 MRTO4 CENPN SBF1 ODC1 LLPH CAPZB SMC4 RPL27 TAF1 YBX2 C3orf38 TYMS LRRC59 PI4K2A RAB11A SCOC ANAPC15 RTN3 CAMSAP1 NDUFA12 CHRAC1 PCDHB5 BTBD10 NUP155 MTX3 ZNF506 KRT8 CISD1 MAPRE1 ORC3 SAV1 GINS2 PIMREG MYCL SLC25A36 TET1 TAF10 LAGE3 RPL22L1 MRPL22 NFKB2 SREK1IP1 SEPHS1 IL6R MEMO1 TAF4B LXN RAD23B COX6C TOMM6 DLST PHF5A PDCL2 GABARAPL2 EXOSC3 MAPDA XBP1 ATP5PD ZDHHC3 AMPH SSBP1 MRPS24 OAT KIF4A RPL4 HADHB UTP14A PFN1 CYCS C5orf15 SNRPC RPS8 ZNF280D SLC9A3 ILRUN POLE4 HCN2 SINHCAF TTC5 LCA5L SLC71A2 ZFYVE9 PTCD2 TTK GPS2 PEX12 TSC22D3 COX4I1 HSD17B7 ZSWIM5 FBXL12 HNRNPM FUNDC1 ANKRD36C OPHN1 DFFB GLRX5 PRAMEF2 FAM217A SHQ1 ADISSP DCTN5 FAM151A RTN4IP1 SRFBP1 CEP164 NAA40 USP10 MYNN TMEM92 ENO3 LDHB GBA2 STIP1 GPBP1 APOBEC3B SNX7 RPL23 RPS28 GTF3C6 SLC30A5 STMN1 CDK4 WDR70 KLF7 HNRNPH2 FAM120AOS NONO RASGRP2 RGS17 KLF3 ATP8A2 VHL MSANTD2 NUDT4 MARCKSL1 INIP LRRFIP1 NIF3L1 ZNF860 ZFAND6 ABITRAM SSR3 ASNS LRRC28 CZIB ZNF85 TEN1 LIMS2 RPS9 FAM149B1 DAD1 GK PHTF1 OSBPL9 UBXN2B CDC73 ALKBH8 ANKRD54 ME2 GLOD4 SDC4 GTSF1 TMEM242 OR13C5 NABP2 PDCD10 CYP3A5 NLGN2 DPPA3 LONRF2 CT55 PSME3IP1 MESD SLC25A14 NEIL2 NCAPG AP5M1 CKAP2 ZNF729 NDUFAF4 CD2BP2 RAB3IL1 CHCHD4 GPAT4 ITGAE SRD5A1 WDR45 HNRNPD DMAC1 SPRYD7 PRDX3 ATP5F1A PRR3 TARBP2 NIT2 TFB2M IGFLR1 NT5DC2 PPCS GNAT2 TAF1D RPL35A EIF2AK1 ZC3H11A PDHA1 NDEL1 OGFOD1 CEP57L1 VPS25 SMARCE1 PPP4R2 XTBD1 MAT2A ABCB1 FAM204A ERO1A OR8B4 RHOT1 MYCBP PPM1A SLC31A1 FAR1 NDUFB3 LCE5A EIF2A ATXN7L3 TPTE KARS1 POLR3G SDAD1 ABCA10 TMEM128 HINT1 DRG1 TERF1 NT5C RUNDC1 SLC41A2 WASF1 SCYL2 CHORDC1 TRAF4 NFYC OR5T3 SELENOW AURKA POLR3D CTDSPL2 ACTB ZNF708 DNAJB12 SGCE NIFK RPL30 TTC39C SPCS1 TMEM184C SPRING1 PSMA3 RARRES2 RPS3 HSPD1 PSMC2 ZFAND2A ELOA TCERG1 NDUFAF1 GLRX3 SIRT5 PHOSPHO1 RPL10 CKAP2L CCSER2 NKAIN1 MND1 EIF3L DUXA MRPL30 IFNA17 PRKAR1A SAP30 ARPC1B MTNAP1 MRPS10 GALNT11 PDCL3 DDX56 NCR1 MAPK1IP1L CMC1 RPS20 CCNH RPS5 SPOPL ESRRA PFDN5 ANKRD49 MATR3 MPPE1 ATXN2L PLA2G10 NSMCE4A RBM4B VPS37A DNAJC5 ITFG2 MYL12A RAB1A RAB11FIP1 CUL2 CSNK1G2 LSM14A RLF CFAP69 RPS27 HSP90B1 DHX29 ALDOA B3GNT2 UQCRB GNPDA2 FAM50A FARSB DHX9 KANK1 TRAPPC2L SSU72 TALDO1 MFSD2B KIAA1191 STAU2 PRMT1 DCUN1D3 RHOA SMUG1 H2AZ1 OR10G9 AIMP1 SLC60A2 ZNF101 GMFB FKBP3 MAP1LC3A CENPC KRTAP19-6 GAS2L1 UBA5 MRPS25 GLDC POLR2E GXYLT1 NKAP TPRKB TPM4 MAP2K1 AZI2 CRLF3 SFR1 RACK1 PHLPP2 NUDT5 RAB40B FAM8A1 NOL8 SYT14 ARL2BP MYT1L MED27 SLC50A1 KRT5 WNT5B CAPZA1 ZNF578 DOK1 SUGP1 PLS1 EIF4E BAG4 YPEL5 PLAC8 MRPL3 CIBAR1 PARL E2F4 ACER2 FNDC3A EFCAB14 DBF4 MRPL19 NAA10 MRPL15 YBX3 PSMD7 TFAM EXOSC8 MORF4L2 RPL13A AGK CRIPTO RHBDF2 SRD5A3 RPL7L1 CNEP1R1 SRP19 TIMM9 HNRNPAB MRPS11 RPL22 ZXDC COPS5 RIPPLY3 MTMR9 TIAL1 SCGB1D1 PSMB3 KRR1 FER DDX39A RNF4 UQCRC2 NCOA4 HNRNPDL KCNJ14 CRYZ NT5C3A FBLIM1 EEF1A1 KRTCAP2 EIF3I CALCB ZNF726 ZNF622 PRADC1 EPCAM PKP2 PPP2R2A PERP ARMC1 RBM48 NOP53 RLIG1 TRIAP1 PEX5 PCGF3 SYPL1 SPMIP3 UBE2V2 AKR1B1 ATMIN CIAPIN1 BRD7 DNAJC15 H3-5 LAPTM4B FGFR1OP2 MRPS16 SEC61B ARPP19 NANP DNMT3A RNASEH1 CHSY3 SMR3A ECHDC2 SLC25A1 SDHC CHCHD7 VAC14 HSPA8 EIF4H ZNF598 DDX10 NDUFA1 PSME2 HORMAD1 TMEM50B RHOC ATP5PF AP1M2 RNF6 KRTAP9-9 TMEM38B DCUN1D2 TSEN2 CBX5 HSP90AB1 MYBL2 CDK2AP1 ILF2 JKAMP NXT2 CCT3 RHBDD1 DTWD1 CSNK1G1 SEC13 CSDE1 GCAT STEEP1 KIAA2013 MRPL10 TMED10 CCDC181 RPAP2 SOX5 CAPNS1 RSU1 SOD1 PPP2R2D NUP58 PAIP1 MAGOH CDK2AP2 SERPINE2 CAP1 RBIS OSTC CXADR ZNF184 LYPLA1 ZNF341 PCNA ASS1 CROCC CLDN7 ELL2 ELOB TEAD1 RUFY3 HSPA9 RPL34 BTBD6 TMEM183A MOB1A B3GAT3 PTPN4 COX7A2L ACOT4 CENPS-CORT NIPA2 TMEM258 GSK3B CCNG1 HSD17B12 SERPINH1 ICE2 HNRNPH1 SLC16A1 VPS26C ATP7B BRK1 RNF181 MAD2L1 MFSD1 ZNF416 IMMP1L CBY1 DDX6 KCTD9 KRT19 RGS10 RPP40 MRFAP1 METTL21A POLR2C ATF4 RAMAC TRMT112 ATP5F1C ATP6V0E1 NHP2 AK3 EPB41L5 CDC42EP3 CLIC1 ZDHHC6 E2F3 AP3M2 CCT8 SALL1 MRPS33 SRP72 MTAP AMZ2 DDX43 WDR5 TMEM126B RSL1D1 BRIX1 ANAPC10 DYNLRB1 MSMO1 PRIM1 PTPRD PGK1 PARP4 TUBA1A DNAJA2 ZCRB1 RPL18A RBPJ TTC14 MED12 PABPC1 UFC1 BDP1 ALG3 MRPL2 SEC63 LSM5 ZCCHC10 SRSF9 GNAI2 DCAF16 ARL5A PDCD2 POLR1F SYNJ2BP MRPL39 RPS16 NDUFB9 NUDC ETF1 ARHGAP20 RBBP4 DPY19L4 RPL12 PPP2CA MCRIP2 TRPC6 EIF4E2 PTGR1 HSF2 GLTP BIRC2 ALG10 FLYWCH1 SVIP RRAGB MOCS1 CENATAC RNF11 CKS2 DYNLT1 ZCCHC9 DNAJC2 FAU PIN1 YTHDF1 SEC24A PRKX MRPL51 MAF1 ASB9 NAA20 CFAP144 SALL4 TLE1 IDH1 SF3A3 OR5K3 HPRT1 ARL1 TMPO SLC35E3 EIF2S2 IFTAP SMARCA5 ZNF737 CNOT6 SAXO2 OTUD4 SEC61G LARP1B GPN3 PABPC4 MORF4L1 GRAP OXR1 MRPL11 SUV39H2 HNRNPA1 RPS23 BANF1 CCNJ TM2D3 ATP6V0C YES1 PSMC5 NUDT9 LPCAT2 SLC4A1AP FOXN3 PDAP1 OSTF1 MMRN2 RFK SMIM15 PPIG HIKESHI TMCC1 PNO1 ST13 RPL8 CSTF2 ZRANB2 EZR RNF175 RPL13 ADI1 ARLN PRMT5 STRAP MRPL14 SIRPB1 NDUFAF8 IPMK VEZT NOL11 OOEP HMGA1 C19orf53 RAP1A RELCH PDK1 PSMD10 DTWD2 GSPT1 MRPS7 MTFR1 SUOX SLC25A20 IGF2BP2 AKIP1 C4orf46 PABPN1 LAMTOR5 UBFD1 DPF2 GMCL1 ACAA2 TIMM8B TRAPPC2 THUMPD1 NAA50 RAB18 NUFIP1 ZFR TJP3 NAPG ACTR2 TAF5L GNL3L SAFB MCTS1 NDUFA2 BET1 MICOS13 TNIP2 SAMD11 PGGT1B CCDC34 PRDX2 KANSL2 CEND1 RNF126 SHC1 PLIN2 AKR1B15 PTMS PPP1R8 RPS27A PNPLA8 RARS1 DUSP3 RBPMS2 PSMD12 YME1L1 AIFM1 BZW1 COX6A1 ARHGAP42 BASP1 ORMDL1 C1QBP STAMBPL1 ATF1 NIN CHCHD2 FABP3 ZNF706 PNPLA7 GCNT1 RUVBL2 SFXN5 ZNF770 RAB1B ETS2 RPLP1 KPNB1 FAHD2B PDLIM7 AGGF1 SRP14 PRDX6 API5 DERL2 CR1L KATNBL1 GNAS SSB COX5B RPS14 BMPR1A CHN1 BRI3 RPL37A EIF3M SLC25A38 ADIPOR1 TULP3 MYO5B TATDN1 RWDD1 MEST MANEAL RNF7 TSEN15 ABCF2 ZCCHC7 TOP2A PCBP2 INPP5F GSTO1 NUS1 GOLGA4 TNRC18 TMEM161B HNRNPA3 IST1 DEGS1 EEF1E1 METTL1 FRMD8 MSX2 SDR42E1 AIDA UQCRQ RIDA TCL1B CENPO METAP2 SNX19 ZPR1 ATP1B1 DHFR TPM3 DDX25 TMEM126A MANBAL HEMK2 CHMP4A BAG1 PSIP1 RAC1 MRPL37 POGLUT2 ZNF396 LIMK2 LYPLA2 TENT5B ACTG2 PTCD3 STX18 WASHC3 DAP3 SAP25 STUB1 ARGFX SRSF3 TCAF2 ARL8B DDX3X CYP46A1 MRE11 BRCC3 TIMM17B SLC20A1 RAB5A TJAP1 TPD52L2 SLC25A13 SIAH2 BCL2L12 TAF9B FERMT3 RPL5 EGLN3 DBT TUBE1 SLC35A4 TXN SUPT16H HERC2 KPNA7 ZNF714 MTIF2 KIF3A GET3 PRP4K SLC16A14 PLEKHA8 PDK3 YWHAQ ENOPH1 BTN3A1 TERT ABCG2 PRICKLE1 TTC4 TARS2 CCT4 PPIA IFT57 MTRES1 QRSL1 NUCKS1 LYSET CRTC1 TADA1 NFYB UBE2C MYH6 DLGAP5 SMU1 PEF1 SPR STMN3 NICN1 TKTL1 CTNNBL1 FTH1 IFT20 RBBP6 LCE1D ZFAND1 PRRC2A RPS19 CHM THEM4 DPM3 RAD51AP1 MDM2 ZNF627 B3GALNT2 RALBP1 ZC3H14 PDIA3 PCDHA9 NOB1 PIGF MFN1 UNG PLAGL2 NRBF2 COTL1 CA14 PARK7 FAM76A EMP2 PIGH VTI1B IQCB1 RFESD DNAJC7 C5orf63 DEXI PLK4 ZBTB35 XPO6 TATDN2 M6PR HINT2 NDUFB11 CIAO2A RBMXL3 SMS VCPKMT BEND7 GNPAT DDX55 ISYNA1 PITPNC1 RPS13 GTF2F2 FCRL4 USF1 PHKB KRT18 RPS29 DONSON FGFR3 EIF4EBP1 STK25 MEIS3 IPPK PMM2 CLEC1A TDRD1 CASP3 NTPCR FBL NDUFAB1 HTR7 CD9 APOO PRKACA ZNF423 AFG3L2 CDCA7 ZNF805 OR3A2 MRPL40 PLP2 BRWD1 STBD1 CDK5 HIGD2A GH2 PLA2G12A CATSPER2 ENY2 MYO10 EZH2 HADHA VMA21 GPR153 GSTM3 PDRG1 CCNG2 PSMC6 MRPL53 IGLL1 GCNA FEN1 STX8 TGFBR1 TRIP4 UPF3A ZDHHC20 DPPA5 PATL1 BAK1 AURKB NUCLEOLIN ZFAND5 RAN CCNQ KPNA2 DNAJB6 NOP10 LILRA4 SMCO4 IK SNX5 UTP18 ANAPC13 PPIP5K2 MRGPRX3 CDC42 MRPL21 KCTD5 EIF3E PIGA ANKRD11 GOLGA5 PRDX1 CTDSP2 HNRNPC USP15 SNRPF UBXN2A UFM1 MED13 CHCHD1 COXFA4 BRDT IER3IP1 CNIH4 GPATCH8 SLC39A14 CCNT2 GTF2A2 CNOT7 DUT ANXA2 MTA3 HMGB3 C1GALT1 TUBG2 HEBP2 PEPD SPIC SLIRP PSMD4 TRMT2B PRB4 ELF2 LIN28A FXYD6 RPL26L1 DDX24 PAK2 OR4A5 BMI1 EXOG EI24 CDK5RAP3 LRRC8B MRPS21 TMEM256 HDLBP TSPAN12 PNP SRSF11 NREP ATP5MK SRRM1 ATAD1 PRXL2A COA1 RBM15 NSRP1 S100A10 APH1B PLK1 GEMIN8 COP1 RPL7A PRR23B UBE3A ACTA2 FAM114A2 SNF8 WDR45B OLA1 RFPL3 GOLM2 ESF1 EPDR1 ATP6V1G1 ANKRD39 CCT5 EIF3F WBP11 DDX39B VENTX VDAC3 AMMECR1L COX8C FAM32A RAD17 MBTD1 COPRS APOBEC3G AKR1D1 PPP2R5D DOCK1 REXO1 NUDT15 GABARAP SPOP ATP5F1B ARIH2 STK16 ATP6V1B2 RMND1 LSM2 AHCTF1 INTS6 MYG1 RAB5C PIGP MTCH2 MMADHC RFC2 CLIC4 DNAJC17 CUL4A PUM3 SDHB ATP5PO AHCY NDUFAF7 ZNF607 RCBTB2 ARMC8 RPS6 UBE2N ATP6V1F ATG4A AP4S1 SAT1 SOCS2 HNRNPR CBLL1 UBA2 PANK3 RPL9 MSN RPL38 TGIF2 AK4 PLLP DNAJC8 PSMD14 SHISA5 DDA1 RACGAP1 FABP7 RBM4 DNAJC1 VPS53 SAR1A S100A11 LETM1 FYTTD1 TCEA1 GMNN PCNX2 RBMX2 SPIN1 CYB5B DEPDC1 LRRC57 EDDM3B WEE2 ENO1 RRBP1 MDH1 PPAT TMEM151B ACTR3 PIGU GCSH PCMTD2 BUB3 CHCHD10 MTCH1 SUB1 NEK2 FBXW4 KYNU HNRNPK VDAC2 HNRNPL GSTM1 PTPRA CDK8 MLX RAB13 ZNF701 PEA15 PCNP KRAS IL18 TARDBP MRPL50 KIAA1143 GRK6 SPA17 GNL2 SMC5 ENTPD5 PACRGL SLC25A39 TXNDC9 IBTK CP IGF2BP3 ADSS2 MKRN1 LSM1 PRELID3A SON TMEM230 RAD52 UQCC6 LARP4 ZBED5 PPP1R2 RPL37 DPPA4 BLZF1 MRPS18B ATP2A1 PMPCA KRTAP4-9 YAP1 GAMT UAP1 MTFR2 PHF10 KCTD1 CHMP4B WASF2 TOMM7 BBOF1 CLK3 COBL COL22A1 IGBP1 MTMR14 RSL24D1 KHDC3L EBAG9 SLC25A3 TOP1 SPTLC1 ZNF674 MIPEP STAR CALM2 MTHFD1L ADGRA3 SNRPN ATP5MC1 HSPA5 RABGGTB GYG1 TTC22 TSLIG1 SHLD1 STRADB PTOV1 PSMC1 TSR1 EML6 ZNF532 RPS11 RCL1 ACBD7 TCEAL9 ZNF207 PHB2 XPOT HRK CCND3 RBM3 ZNF254 COQ6 CDV3 SNRPE FBXO38 JCHAIN RAD21 POLD2 FH TOMM40 SPTLC2 DDX18 POLR2K STN1 SDF2 POLR2D DIAPH2 EIF4EBP2 FAM91A1 GEMIN2 GLYR1 NLRP9 CS MCUR1 FECH DUSP8 AK2 KHSRP ZNHIT1 HSD17B4 SCMH1 GTF3A ZEB2 ATP5MC3 TRAIP LRRC4B SMC3 SUGT1 YRDC PSMC3 COX7A2 PTTG1 PAPOLA ZNF273 MTHFD1 AP1S2 IPO5 MRPL32 TTC3 SLC44A3 WWP1 ZRSR2 CFL1 KRT14 GOLGA2 RLIM WBP1L ATP5PB CDK7 SSBP2 ELK1 WBP2 TMED2 PDCD5 RAP1B OFD1 ROBO2 PRPF38A COPS9 LUZP4 PHF7 RPS21 EXOC7 LAMTOR3 RSRC2 PHAX RPS3A OR10A5 PNPLA3 SLC9A7 ZYG11A SP3 CIC SSBP4 HMGB2 KAT7 RBM22 GNA11 APOOL LGMN BTBD7 SKP2 TUBA8 AMD1 SAE1 CCNB3 NDUFA5 LNX1 GOT2 BEND3
